Paper: PMC12335992 (part 1 of 2)
Source: Rummagene, which extracts columns of genes from supplementary tables. Genes are given as human symbols even where the study used another organism, and not in the table's order.

Column: mmc1.xlsx-Exploris_480-Gene_names; mmc2.xlsx-peptides_pr_groups_Exploris-Genes
Genes (1724): BOC VSIG8 PTHLH GDA LTBP2 PENK C4A ABHD14A KRTAP3-2 HTRA1 CPLX2 KRTAP4-1 ABHD14B CHI3L1 IL36G KRT35 SECTM1 GABARAPL2 SIAE CARD18 VCL CRABP1 CSF1 NELL1 HS6ST1 SERPINC1 PTPRC PTPRG FHL1 TCN2 KLK10 ABI3BP KDR MANBA MATN2 SDCBP COL2A1 PTPRJ KRTAP4-6 CBLN3 B2M LFNG DMKN PLXNA2 RTN4R EPB42 DNAH11 NPTN PSMA6 MILR1 CD320 ST3GAL6 SERPINA10 IGF2R SERPINA5 ACTN1 ATP1B1 PRKAR1B CFD FLG2 FKRP GGCT ASPRV1 SMPDL3B IGFBP2 CDH8 AMBP CNTNAP5 SERPINF1 P4HB ASAH1 PVR S100B DSP LRRC4B ANGPTL4 PCSK9 RGMB KRT19 SERPIND1 KLKB1 KRTAP10-11 IMPA2 FXYD6 LGALS7B FSTL4 VIM DSC2 CPB2 NAGLU B3GNT2 CSTA ITM2B ITGB2 PCSK2 CD9 GPM6A CFB NPTXR TNFRSF1A KIT PREP HCRT FLNC KRT81 CCN2 CD109 TWSG1 PON1 PAPLN SERPINB3 NQO2 YWHAH TGM3 S100A14 NAXE WDHD1 PRDX6 LY86 MACF1 KRT73 CST1 NEGR1 MAPT WARS1 ANK1 CLEC11A PEPD LRP1 ENPP4 SPTB NRXN1 CRISPLD1 DNER SERPINA12 GFM2 RTN4RL2 GLUL SUMF2 MIA3 IDE GSTM2 LDHAL6B FCGR2A OPCML ZP2 MSTN PEBP1 HSPA2 CPN1 STC1 CPXM1 CDA EPHB2 PPBP CHST6 ANXA4 FLRT1 ITIH5 LRP4 VWC2 SERPINA6 CACNA2D3 CHAD SLC4A1 ADH1B RNASE2 DLD IGFBP3 CLUL1 EPHA4 HGFAC SPON2 EFEMP2 SPOCK1 NTM ANGPTL2 EIF4A1 SHISA6 SFTPD SORT1 CD5L EFNA1 MST1 PRKAR1A NUTF2 STX7 CD59 TXNRD1 FABP7 TGFB2 ITIH2 LAIR1 CSF1R SEMA3A COL15A1 PNOC TNFSF13 PGM1 EGFLAM PRELP PODXL2 KRT85 CAPG EFCAB14 B4GAT1 GC NPDC1 BPIFA2 RECK BTD F10 PSAPL1 S100A11 ADAM10 GFRA3 LIPA ATRN PCOLCE ITGB4 FAM20C DUSP14 KRTAP4-4 GPC1 CHRDL1 PRSS1 APOB LRRC15 C9 PEBP4 NFASC GOLM1 SEMA4B MGAT1 GJC2 OXT VGF LOX CHST15 LINGO3 EPHA6 PRKCSH PRNP SEMA3G IGFBP4 DGCR2 COL4A2 F5 EEF2 CANT1 NUDT5 SEZ6L FRZB CNTFR MFGE8 CDH10 GALNT2 DSG1 ITGAM TGFBR1 RNF13 HRG PRDX3 ENO1 SFRP4 RGMA ATP6AP2 PCDH8 APOA1 BPNT2 NID2 CPM HNRNPA2B1 DDR1 ADAM28 NCCRP1 PEA15 SCARF1 DBH YWHAG OMD SHBG CHGA TINAGL1 CGREF1 PCSK1N ADAMTS8 ALCAM GGT7 LUM LRTM2 GALNT18 SEMA6A GAA PRAP1 MSN DYNC1LI2 APOC4 SELENOP KIAA1549L INPP1 ALDH5A1 AHNAK S100A3 SPARCL1 NENF ELN LSAMP EMILIN1 GSTP1 PPL TMEM132A QSOX2 ST6GALNAC1 CILP2 WIF1 PLS1 SLIT1 HBG1 IGSF21 DRAXIN TPI1 C8G PCSK1 LRRC4 MANSC1 APOF SERPINB8 KRTAP6-1 DPP7 COL6A2 MELTF FOLR1 TRH GASK1B SGCE PTPRR IVL PTPRS SIGLEC9 PSMB3 KRTAP5-2 TMEM59L INHBA ACVR1B SPTA1 TPBG PLTP APOC3 CHST10 SERPINA1 C3 S100A7A NOTCH3 SLIT3 GALNT13 PCDHAC2 BLMH DCD CDH4 LMNA LTBP3 CHST8 BMP7 KRTAP9-2 CHST3 SUSD2 SLC3A2 EVPL RARRES2 C4BPB PLD4 COLEC12 DPEP2 PHPT1 CADM1 CILP IGFBP6 ADGRB2 APOC1 ANXA2 POSTN NXPH3 B4GALNT4 PTPRZ1 CD81 KLK7 EGFR TNFRSF1B CLIC1 SH2D3C LRP8 ALOXE3 VCP CNTN4 HLA-C PTN UQCC4 NEU2 C4B_2 CAPN1 FN1 CRB2 PCDH18 BMP1 UBE2N KIAA0319 AJAP1 CNDP1 MAN1A2 ICOSLG PLBD2 CACNA2D2 TFRC STX12 BCAN COLEC11 COL12A1 PTPRD WFIKKN2 ADAM11 PRDX4 SLPI KRT83 PROZ APCS SDK2 PRH2 RNF123 NAGA HPRT1 NLGN1 ROBO4 THBS1 EXT1 AGT MGAT2 SLC38A10 CA14 DCHS1 CDH13 POLA1 SCUBE1 JUP TRMT2A F13B PCDHGC5 PTPRM ABCA2 CASP14 CALB1 KRTAP4-3 FABP4 HSPB1 DLK2 CHGB CSF2RA ORM1 FABP3 CDH18 NRXN3 RNASE6 COL6A3 CFHR2 CD99L2 NBL1 DSG2 EPHB6 GALNT6 MAN2B1 LGALS1 CD14 JCHAIN ICAM1 DCBLD2 CALR MYL1 CXCL12 GSN ATF6B C1QA LATS2 CRNN YWHAE FBLN5 CD55 IMPA1 ICAM2 IL6R GPR158 ANGPTL7 ITIH1 UBE2V2 KRTAP20-2 GAL3ST4 CDH2 DPT PRCP JAM3 PILRA MMP14 SLC6A11 LCN2 SHMT1 KLK13 SRPX KRT6C CLU WLS IFNAR2 COL5A2 ZNFX1 ENPP2 CLSTN1 LAMC1 CSPG5 PIGR TNFRSF19 IGLL5 MYH2 CDH20 TXN AKR1A1 ALOX12B NLGN2 OAF CACNA2D1 PKP1 PRG4 PRRT1 PDGFD SERPINB6 DPP10 SMOC1 GSTM3 S100A16 MAN1A1 EFNA5 PDGFB ADGRL1 NUCB2 MMP2 ACHE SLC39A6 SPRR1B MDH2 CELSR2 ADM ITGBL1 GOLM2 SAA4 APOE FLRT2 TUFM TGOLN2 SDHA MASP2 SLITRK5 GPX3 GDPD3 MMRN2 MCFD2 NCSTN WFDC2 MGAT4A KRT33A VIP WFDC12 STC2 SERPING1 ALDOA FSCN1 CFHR5 THBS4 DYNLL2 PDYN BID CFL1 SPOCK2 METRNL KRT82 EFNB3 GRIA2 CCER2 PRDX1 SIL1 GALNT10 SCUBE2 FZD7 KRT13 NXPH1 CHIT1 LGALS3 HLA-B FLNA HBG2 COL6A1 EXTL2 KRT23 RNASE4 APOH LYPD6B KRT34 TMEM59 ITIH4 PKM SLITRK1 CD177 CEND1 PLG COL18A1 APOA4 GOLIM4 NCR3LG1 CBLN1 CD99 JAG1 MYOC FAT1 YWHAB BST1 PLXNB2 TNFRSF14 SCN4B TGM1 CBLN2 ISLR2 KRT5 NDRG2 ULBP2 C4BPA C8A NCAM1 PLA2G2A ATP5F1B ADIPOQ PLEKHB1 CHL1 COL16A1 OLFML2A GALNT16 CRELD1 DMBT1 NRXN2 TFF3 MMP8 SPRR3 SELENBP1 VSTM2B SPINK6 SEMA6D LGMN MUC7 KRTAP13-2 MEGF9 ADGRG1 CPB1 SPRING1 CTSD EZR EDA2R AMY1C LAMP5 TXNDC17 PGD TIMP1 B3GNT8 BCHE S100A1 MIA FBLN1 PLEC PPP1R7 PAM MIF ADAM23 ANXA3 FUCA2 H3-3B CRIM1 LAMP1 BAMBI INHBC KLK6 ST8SIA5 MYRF CADM3 CUTA CALCA FGL2 MAMDC2 PSMA7 GDI1 IGF1 LMAN1 AKR1B1 PRR4 KLK11 LYZ TMED7 FUCA1 CD248 TUBA1B HRNR FGA MDGA2 TM9SF3 NEO1 FLG SDF4 RNASE1 NRP2 DNAJC3 MFAP2 COL14A1 LBP LCP1 CYCS MDGA1 FBLN7 PRSS8 FDPS C1QL3 LOC102724971 PCMT1 KRT33B CTSF ST13 SERPINB7 SLC8A1 GAPDH GMFB CA2 SOD2 ERBB3 GPC4 BTN1A1 SCARF2 HSPA8 RELT STOM ST8SIA3 LAMA4 C7 PLA2G15 GPR37 MTPN FGFR3 WBP2 SERPINF2 PCP4L1 TMEM132C KRT4 SPARC TGFBI KRTAP9-1 GP1BA TNFSF12 GSTO1 L1CAM TBC1D22A ENO3 BMP2 AP2B1 SPINT1 TMED4 LAMA2 EPDR1 GPR180 MARCKS LINGO1 LILRB4 GRB2 CKB HSPA13 COL1A1 SULF2 PCDH12 IGLL1 GALNT7 CKM KRT78 NDST1 RNH1 NTRK3 TNFRSF8 MAG LY6H IL1RAP PNPLA8 C5 LTF CFI TYRO3 JAM2 TPM1 MDH1 MEGF6 FSTL3 MGAT3 CFHR1 NPTX1 SYT1 KRTAP1-5 IL6ST SOD1 CNTN3 SORCS1 NCAN LRRTM2 YOD1 MOG GDI2 PLXDC1 QSOX1 SCGB1D2 TNN COMP SFRP1 SRCAP HSPA6 NICOL1 SNED1 PDGFA NSG1 C8B SFN CTSS HBA2 SEMA3E TNFRSF12A PTPRN APOL1 CHI3L2 CFP LRP11 ARSB CDSN ERBB4 ACTN4 HAGH NCALD DDAH2 SERPINA7 CLSTN3 PDGFRB CLN5 CST5 TMEM25 MARCO ARSA NID1 DSC3 RNASET2 CAT CDH7 IDS ANXA5 ISLR SPOCK3 ECM1 IDUA NLGN3 ANG LAMC3 AGRN SPINT2 HMCN1 TPP1 CNTN5 GANAB F9 FSTL5 PRDX2 PIGN B3GNT9 RNF167 SACM1L VCAN PCDHGC3 DNM1 PRTN3 NCAM2 TAGLN3 MBL2 TAFA5 AEBP1 COL3A1 RAB4B LRP1B AFP PCDH1 IGFBP7 S100A6 PAPPA2 SUSD5 PCP4 VNN1 BDNF CRTAC1 HSPG2 THBS2 NPEPPS CARTPT EDN3 LAYN RMDN3 APEH LYVE1 SEZ6 CTHRC1 LDHB TXNDC5 IDH2 PLXDC2 CCL14 SQSTM1 GLA CETP TUBB4B LY6G6C RCN1 HBB FAH TGFBR2 KCTD12 NECTIN3 ESD VLDLR KRT32 CAMP A4GALT FCN3 ADAMTSL4 AXL TMEM132E NUCB1 KRT31 EXOC5 GGT5 RNASE7 SERPINB12 WDR1 PDIA4 GPLD1 CD84 SNCG SIGLEC14 APOA2 CA3 HSPA5 CNTN6 GAS1 LPL KRTAP4-8 ITIH3 PRRT2 FREM2 KRT86 CACHD1 ANGPTL1 FAM174A PBXIP1 ORM2 CAPNS1 ACTR3B PALM SERPINB4 PCDH7 PIK3IP1 CX3CL1 DIPK2B BASP1 GLOD4 SLC22A4 KRTAP19-5 PFN2 ENPP5 CST6 MINPP1 KRTAP9-9 KRT17 MANEAL SYN1 NME3 VSIG4 AOC3 F7 RGN THSD4 RAD23B FCGR3A CXCL16 IGFBP5 NRGN IGL OLFM1 LNPEP KPLCE THY1 CST2 TMEM132D CCDC13 SPRR2E LAMB2 CAMK2B CSTB GBA1 HLA-DRB1 PPIA MT3 FETUB KRT9 CPQ TMEFF2 TUBB B4GALNT1 CDH6 ESAM LDLR CTSC SH3BGRL3 ADGRL3 MXRA7 SYT3 PLBD1 KRT71 MFAP4 ADAM17 KRT3 CD33 ACE TGFBR3 BACE1 CTSO KRT14 INAFM2 SCRN1 CAMK2G NPY COL4A1 HPX CNTNAP2 PSMB6 PSMB5 NPPC FRRS1L XYLT1 ARG1 EPPK1 CA4 MXRA8 TREM2 FCN2 ANXA1 PLOD3 CRISP3 ALAD MMP17 NRN1 PCDH9 APOC2 CTBS EXT2 HABP2 LILRA2 YWHAZ SELENOF TIMP4 UNC5B CFH TF SERPINI1 BLVRB LACRT EPHA5 ME1 BSG KRT6A PADI3 HAVCR2 CBLN4 INAFM1 MB ERP44 UBQLN2 SLC39A10 KRT10 FAT2 MUC5AC PODN SCN2B LORICRIN CARD9 ADAM9 KRTAP4-9 GAP43 TNFSF13B TMPRSS5 CDH1 SEMA7A DDB1 FKBP1A PI16 MT1F SPON1 C1RL CPVL PTPRK AVP HYOU1 VWA1 CD300A CCK COL28A1 MESD PLXNB3 DCC ROBO1 SEMA3F KRT6B TMED3 CCN3 PPIC POF1B PSAP CSPG4 CNTNAP3 PYCARD MSLN CEL MASP1 SERPINB1 VTN LRIG2 ERAP2 IGSF1 GALNT1 DDRGK1 HS6ST3 DTD1 GOT1 PTPRF SERPINA3 SELENOM MGP CST3 TAFA1 NTRK2 TAFA2 ADAMTSL3 A1BG ADAMTS2 APOD CADM4 MAN2A2 CRP HSPE1 ADAMTSL2 HLA-DPB1 C1S STIP1 SEMA3C DPP3 LRRN1 F2 APOM C1QB NPTX2 SAA1 FAM20B HARS1 DPYSL2 MAN2B2 S100A9 PGK1 HSP90AA1 ICAM5 CFHR4 GNS TNR HBD IGFALS EPHA7 C1QTNF3 EFNB2 PSMA3 NPC2 ASTN1 SH3BGRL NECTIN1 ROBO2 PPIB CHST12 ADGRB3 CORO1A CSMD2 PITHD1 GASK1A CLMP MEGF10 PPP1R1B GREM1 FGFBP2 COL21A1 LCAT LTBP4 GOT2 GSR ENPP6 HP KIAA0319L GLDN ERAP1 TMEM108 KRTAP3-1 ART3 RCN2 DIPK1C VCAM1 CDH15 HAPLN4 FOLR2 COL1A2 KRT76 CTSG IGF2 CDH22 SYNM GAS6 PCYOX1 NPC1 PCDH10 FGFR1 GLG1 OPRPN PTPRT PIP MCAM NECTIN2 PMCH ACAN MARCKSL1 HFE AGA KRT27 AFM TAGLN CHRD H4C16 RBP3 APLP2 CALY HLA-DRB4 IGFBPL1 FTH1 COL26A1 APLP1 KRT38 PROC GALNT11 FAM3C SAA2 NDRG4 TNFSF8 LAMB1 TKT NOTCH1 FBN2 CLSTN2 BGN HEG1 HK1 TBCA IGSF8 ANXA7 MLEC TNXB SLITRK2 TNFRSF21 SEMA4C UNC5D GFAP DEFA3 SNCA DDAH1 KRT77 KRT1 PLOD1 KRT40 MAN2A1 CRCT1 FZD3 GDF11 SEMG1 C1QTNF4 CTSA TMEM132B ITGB1 OLFML3 DKK3 NEDD8 KPRP KRT15 UNC5C LPA SCG5 CD74 DBI SERPINB2 TOLLIP PTPRN2 FAIM2 PPP5C SIRPA KITLG DKK2 MYH4 PSAT1 PDIA3 PPT1 B3GALNT1 XDH F12 KRT39 ADGRL2 ACYP2 FRMPD1 HSP90B1 SEMA4D WFDC1 DSC1 PGRMC1 CNTN2 RAB33B FTL EFNB1 CDH11 LSR ACTA2 ADAMTS3 F11 KRT16 GALNT15 KRTAP3-3 CNTNAP4 MGAT5 GGH ATRNL1 KRTAP24-1 FGFR2 LTBP1 LAMA5 DEFB1 SHISA7 LYNX1 CALB2 CD46 RPN2 PGLYRP2 ACTN2 CALML5 YIPF3 GSS PC NELL2 ADAMTS4 ZNF518A CA11 CPXM2 MAT2A SCG3 PGAM1 CA10 SPRR1A CRYM LDLRAD3 MERTK SMPD1 FBLN2 AZU1 C1QTNF1 HLA-A PLXND1 SLC12A2 SST CHST1 C1QL1 SDR9C7 KRT72 TRHDE CXADR MFAP5 SKP1 CPA4 CDH9 METRN NIF3L1 PRL GLB1 MRC2 EPB41 LRG1 SEC23IP AHSG CA1 ATP1B2 KRTAP13-1 KRTAP16-1 EIF6 WSCD1 CRLF1 GALNT17 FAM135B VSTM2A GM2A CRELD2 ADAM15 SPP1 PF4 SSC5D MYDGF CRIP1 CPN2 OMG SOD3 CANX CP AHCY MYH9 BCAM F13A1 NLGN4X HPR CLIC4 ATP1A1 ANTXR1 POFUT4 IFI30 TTR S100P VWA7 NOTCH2 ALB MAN1B1 ATP6AP1 SERPINE1 ALDH1A1 C6 PLXNB1 PARK7 ALDH9A1 APMAP IDH1 RDH14 AZGP1 C1orf56 DSG4 KRT80 CD58 RTN4RL1 C1QC CCM2L CRHBP DPP6 RELN HEPACAM HEXA NRP1 CA6 VAPA SEMA4A KRTAP11-1 ABRACL HLA-DRA ADAM22 LCN1 KNG1 LMAN2 MDK DCN SERPINA4 ECRG4 PRRT3 RIDA ADAMTS1 CAMK2D PSMA5 FAM3A PDXP S1PR1 SEMA3B CD93 CEMIP GPR37L1 ITM2C GLO1 DISP3 IGLON5 ECM2 C1R FAM234B PRSS3 KRT25 ETFA SORL1 ANPEP PROS1 NTNG1 CRIP2 KRT36 HYAL1 LGI1 PTGDS SEMA6C HSP90AB1 GNPTG LAMP2 NGFR CST4 PSMA4 CLPP PZP MUC5B SORCS3 ENDOD1 ZG16B RTBDN TGM5 SLITRK4 S100A4 GRIA4 BPGM PLAUR SHISA5 A2M ADAMDEC1 PSMB1 SERPINE2 EPHB3 SEMA6B SCN1B GPI TIE1 CD44 NHLRC3 SMPDL3A OLFML1 REG1A HLA-DRB5 GPNMB ACP2 VWF TNC PDIA6 GALC VMO1 PTK7 FAM171A1 ENTPD6 ADA2 SEZ6L2 SORCS2 PROCR XXYLT1 EFEMP1 CLPX KRTAP10-3 SPRN CTSV OXR1 C1QTNF5 GRN CAP1 NME1 PON3 C2 SHISA4 B4GALT1 NRCAM ST6GAL2 CCDC126 AHSP SCN3B OGN S100A8 CNTN1 PIANP TALDO1 GP5 SLITRK3 PNP CDH5 GSDMA MAN1C1 SGSH PFN1 HAL PVALB GLRX FKBP2 FCGBP PLXNA1 CYTL1 ENO2 SCG2 CPAMD8 IL18BP MEGF8 CPD MCOLN1 MRC1 CAMK2A APP SLC6A1 CADM2 SELL PCDH17 SRGN CHID1 ADGRB1 FMOD A2ML1 SBSN DNASE2 LGALS3BP DLST POMGNT1 GFRA1 COCH CD200 CCN5 CREG1 OSCAR NEU1 TYRP1 KRT2 QPCT MUCL1 BMP6 SBSPON S100A7 PLD3 EMILIN3 GRID2 GKN1 GALNS LRIG1 CTSH UCHL1 CALML3 HEXB EFNA3 PRB2 KRT79 SCRG1 SLC39A12 MPO HAPLN1 MFRP NSF ASPH ALDOC C11orf87 ACTB RFNG PAMR1 STAB1 ERLEC1 EEF1G QDPR AK1 KRT84 CTSB ATP5F1A YWHAQ C1GALT1 FABP5 OSMR SLC8A2 CLEC3B LUZP2 ROR1 CTSZ RBP4 ARMH4 GDF15 LRFN2 TLN1 DLL1 LDHA CTSL DAG1 TYMP CBR1 NXPH4 GFRA2 COTL1 LMLN CD163 SCGB2A1 TIMP2 PSMA1 GINM1 SLC5A5 STX1B FGG NHERF1 CPE FSTL1 OLFM2 VASN HAPLN2 FGB EPHA10 MYH1 C16orf89 B3GAT3 ADPGK LOXL1 PCDHA8 FBN1 PGLS ARSG

Column: mmc3.xlsx-GO_AD_tau_vs_CT-Unnamed_5
Genes (13): NRGN SYT1 TRIM47 ACAN YWHAZ PFN2 SCRN1 IQSEC2 CBLN1 CAMK2A STX7 UBE2N CALCA

Column: mmc4.xlsx-Proteins_AD_tau_vs_CT_Astral-Gene_names; mmc4.xlsx-Proteins_AD_tau-_vs_CT_Astral-Gene_names; mmc4.xlsx-Proteins_AD_tau_-_AD_tau-_Astr-Gene_names
Genes (1475): SPINT2 IGF1 LMAN2 TMEM132D CALML5 GPI RNH1 C8G SF3A1 GPNMB PROZ MFGE8 LGALS7B TXNDC15 HSP90AB1 SIRPA GPR180 CRTAC1 CALB2 EFNA1 RGMB CNPY2 ZNF518A GOLM2 SPON1 EPHB2 ALCAM PROCR PRRC2B CD81 ZNFX1 SERPINA6 UNC5D BAZ1A HPX CRIP1 LSR VSTM2B MAG F9 SEL1L CYTL1 CAPN1 BPNT2 ITGA1 SERPINA3 LMAN1 RAD23B RPLP0 PTPRG PON3 STK17A FREM2 NETO1 ABCD3 SERPINA10 IDH1 FLG RCN1 AFM CD14 VMO1 CACNA2D3 CDH22 LINGO1 CBLN1 KLK11 TNXB HPR SYT1 EGFR APOL1 ADGRB1 FCN3 MB DCD SERPINA7 ITGB1 HBA2 FRZB FRRS1L VNN1 PAPPA2 KRT13 IGF2R NBL1 RNASE6 ABHD14A GFRA2 SLITRK3 MARCKSL1 MGAT2 SELENOM SPOCK1 GLRX CD109 LYZ FOLR1 CEND1 SEMA6D GALE FLNB ENO2 SUCLG1 CLSTN2 SSC5D PGLYRP2 PDE4DIP ATP6AP2 L1CAM SAE1 PCOLCE SDCBP CA11 F2 GLG1 CSF2RA ESD KRT77 MTPN SERPINB7 PRH2 SH2D3C APMAP RPL27A MAT2A FLNA NTRK2 KLK10 CHL1 SERPINB12 SPINK6 FSCN1 KRT5 POMGNT1 CFI DTD1 TYRO3 PITHD1 KRT9 CFHR2 VCAM1 TMEM132B EPHA6 EFCAB14 ECM2 CD44 PRDX6 QSOX1 PCDHAC2 FAT1 PRR4 KPLCE NTM COL6A1 ESAM LAMA2 USP17L23 TUBB4B GAL3ST4 GSR NOTCH3 F13B MIA3 TAFA2 CHST6 NFASC MEGF8 ACYP1 DNER LRRN1 LPA C16orf89 SPON2 PPL OSCAR IGFBP7 IFI30 HSPA6 LOXL1 MGP GABARAPL2 YWHAG BCAN CNTN4 SEMA4D PCDH7 DSC2 VSIG4 SERPINA12 EIF5A KRT85 NRN1 UBE2N SPOCK2 LYVE1 HSPA9 APOD ADAMTS4 PRRT3 KRT6B ICAM5 CCK SUMF2 ACYP2 ADAM11 MXRA7 SLPI CDH18 ERAP1 GPC1 ADAMTS1 LAMA5 C1R COL2A1 MYO1C GDI2 TXN TMED4 MANEAL CD248 CKB DPT ERFL PAMR1 CFHR4 S100B STC1 PGLS EPHA4 PNOC SPPL2A MDH1 ADGRL3 FETUB BCHE LIPA HEPACAM RTBDN SELENOP IGLL5 LAYN ROBO2 ERP44 TNC CBLN4 PTPRN MYL6 SYN1 FMOD MDGA2 CYB5R3 PRSS2 NTRK3 RBP3 COL4A1 CALCA IGSF8 ECM1 LRTM2 PTPRJ PPIC LTBP1 CADM2 CADM3 CPB2 PLD4 OAF SHH CALB1 SBSN F13A1 NCAM2 ABCC2 CPB1 DMKN KLKB1 HSPA13 C1QL1 CDH11 CALR APOC3 GFRA1 GAPDH PCDHGC3 KRT71 CTSC GRB2 MEGF9 SMPDL3B ENOPH1 PSMB6 CNDP1 CPN2 CHI3L2 ADAMTSL3 A4GALT KIAA1549L GNS GOLIM4 CHAD GDF11 ISLR2 PGD ADGRL2 CLSTN1 MDH2 PLA2G15 SULF2 MFAP2 CHGA LFNG NOTCH1 ACHE GLO1 GDI1 ADAM23 KRT14 CAPZA1 FTL GLDN FBLN5 SCRG1 F10 LUM NPY DBI INAFM1 SPINT1 IGFALS STX12 S100A9 PIANP NUDT5 PTPRN2 OMG HAPLN4 IGSF21 TIMP1 DNASE2 ALDH9A1 GALNT1 CARTPT SORCS3 DPP3 ANXA5 MGAT5 PODN SAG LAMP2 HDHD2 LY86 CA1 CD46 PCDHA8 SDF4 POF1B CHST10 NOTCH2 PNP ST8SIA5 CREG1 COL1A1 KRT27 NRCAM HS6ST3 PRL PDIA4 MINPP1 CD93 IL1RAP PFN2 GPX3 ASAH1 CAMK2B DRC11 PRCP ADGRB3 TIE1 LYNX1 KIAA0319 CFHR1 CLU FBLN7 FAM3A DDAH1 PCDH1 SEMA4B FSTL5 CFH SNRNP200 HSP90B1 MANBA PKP1 CSPG5 NME1 LY6H DDT C1S SEMA7A KRT10 MAN1A1 PTPRS DSC3 MELTF MYRF NPTXR F11 CNTN6 GM2A PCDH10 COL28A1 CTSZ CNTN1 SLC27A2 ERBB4 VTN PLXNA1 CBLN3 HMCN1 CDH1 SCG2 ACP2 G6PD FOLR2 SERPINF2 CFD PDGFD SIL1 MDK SOD1 SMPD1 DSG1 PCYOX1 CDH8 PGAM1 LOX NPTX2 C1QTNF5 TGM1 CALY SPRR1B REG1A SERPINB2 KRT17 PTK7 APOE APP CACNA2D1 SLITRK1 C1QL3 SHBG FSTL1 PSMA4 NDRG4 FLG2 DLK2 VASN JAM3 CDH20 SEC23IP BST1 PRSS3 CAMK2G NLGN2 S100A7 RECK RNF13 C6 PCSK2 MAN1B1 OLFM1 SEMA3C FGG LRP1 CNTNAP4 PLOD3 CAPNS1 NCR3LG1 IGFBP1 ASS1 ISLR LINGO3 NXPH4 NPTN PRSS23 MCAM EDIL3 SKP1 RBP4 EPHB6 CHI3L1 CACNA2D2 B3GNT2 PDGFRB APOA2 NGFR PLD3 JAM2 CFL1 TPM1 CTSL ZG16B HCRT CDC37 CST6 PGM1 CTSO LDHA BACE1 COL12A1 WFIKKN2 RELN SCGB1D2 ROBO4 SPTBN1 FGFBP2 MAN1C1 CSTB HSPE1 CD99 CTSB TNFRSF1B SYCP2 ME1 HEG1 AHCY PRDX2 SERPINA1 ALOX12B ENPP2 PRAP1 EFEMP2 C2 EFEMP1 NPTX1 CASP14 PLEC UCHL1 SNED1 MRC1 QSOX2 GASK1A PDIA3 MILR1 PFN1 SHMT1 NSF PROS1 RNASE2 TMSB4X COLEC11 NXPH1 STX7 CNDP2 TIMP2 COL3A1 AZGP1 EDN3 NRXN1 SRPX AHNAK SFTPD RAB33B ARG1 COL14A1 HYOU1 SPP1 S1PR1 SST LILRB4 TMED7 COTL1 GALNT15 B4GALT1 SELL SCG3 SRSF6 C3 NCCRP1 HSPA5 C1QB AMY2B NUCB2 PTPRD XXYLT1 PTN FCGBP IMPA1 PENK FLNC HLA-DRB1 COCH SCN2B YWHAE CPLX2 SLC39A12 MMP17 TKT UVSSA IGFBPL1 MSN DPP10 MASP2 C9 LDLR WASL TNFRSF21 SEMA6A C7 TAX1BP1 TMEM25 PEA15 ATP1A1 YWHAZ THBS4 PTPRU C11orf87 CRYM CLN5 TWSG1 COLEC12 P4HB TMEM132C ADAM15 XYLT2 ALDOA CHRD CST1 NECTIN1 B4GAT1 B2M IGF2 ANG ADGRL1 RNASET2 ITGBL1 COL6A3 VGF TXNDC5 WFDC1 LSAMP ORM1 IFNAR2 C4BPA RDH14 CHRAC1 PCDH17 MAN1A2 ANKHD1 MEGF10 TAGLN3 NPDC1 CPS1 PLOD1 DSP C1QTNF4 APOM NUDC VSTM2A APOA1 ORM2 DKK3 CEMIP CDC5L MOXD1 GPLD1 IGFBP2 CLPX LAMB1 ADAMTS2 MAN2A1 TAGLN APOA4 NRGN HAGH HLA-C ADIRF ITIH5 TPBG CD300A SECTM1 KRT6A PBXIP1 LRRTM2 TRHDE MYDGF KRT1 CTBS CD84 FAM234B C8A NPEPPS CLSTN3 EFNB2 ETFA GSTO1 TNFSF12 EPHA5 WBP2 ACTN4 UNC5B TMEM59L CYCS PSMA6 GALNT2 MAN2B2 GDA GALC SMPDL3A CACHD1 SPRING1 IQGAP1 KRT4 MARCKS HFE KLK7 ICAM1 MIF LILRA2 HEBP2 APOH G3BP1 GREM1 GFRA3 WDR1 MYOC PZP PILRA LGALS3BP TGFBR3 CRP PCDH8 EIF4A1 RPL3 FAM174A CD59 EEF2 DIPK2B MATN3 EFNB1 RGMA PPP5C CTHRC1 TMEM125 NCAM1 CDH10 ENDOD1 LDLRAD3 GGT7 H1-4 VCAN CTSS HTRA1 YBX3 DLD SQSTM1 PC HLA-A GAP43 ENO1 LAMB2 PIGR SORCS2 MACF1 NRP1 DYNLL1 COMP LRBA PRELP AKR1B1 KRT78 UBE2L3 ENPP4 PTPRM TTN ITIH2 PVR PRG4 GC GSN CA2 NECTIN2 ANXA2 PTPRZ1 CSF1R MST1 SERPINB8 JCHAIN GPM6A SORT1 TM9SF3 NENF VIT SLC5A5 MAN2B1 MOG FN1 TIMP4 LAMC1 CHIT1 METRN ACTA1 JUP FAT2 TRIP13 ENO3 SERPINB6 TCN2 XYLT1 ALB PLXNB3 CXADR SERPINE2 ULBP2 OGN PCDH9 SLITRK4 GRN HAPLN2 CD9 CTSD A2ML1 DSC1 COL5A1 SERPINI1 CDH4 GFM2 CDSN SYT3 CPQ EFNA5 NAXE TAFA1 GAA PSAT1 IGFBP4 PSMA1 YWHAH APCS C4B_2 MFRP PVALB SNCG CTSA TUBA1C HGFAC SIAE MMP16 ITIH4 S100A8 DHX57 GALNT10 SLC12A2 SLC3A2 SFRP4 ST8SIA3 CELSR2 CLEC3B S100A4 SCUBE2 GANAB DGCR2 KRT80 TAFA5 PKM VWF GASK1B SEZ6 TBC1D30 SEMA3G TMPRSS5 NEU1 F12 S100A14 TNFRSF12A YIPF3 PTPRR OMD AKR1A1 GALNT13 MXRA8 PMCH PDGFRA PPIA CCDC126 CSPG4 CFP KNG1 SORL1 PDGFB IGSF1 TMEM132A SELENBP1 SMOC1 CHGB MAPT SLC38A10 PCP4 CPE ITGB2 ANTXR1 C1RL NAGLU LTF TGM3 SERPINF1 NRXN2 LAMC3 ST3GAL6 DYNC1LI2 NPPC C1QA ICOSLG IGFBP6 CPVL GALNT16 SPRR2D ITIH1 CEL SPARC CAT ATP1B1 RPL12 ADGRG1 LRRC4 SHISA4 GALNS COL16A1 HYAL1 LCP1 NEGR1 SOD3 MDGA1 WFDC12 NCSTN CRB2 FGL2 GPR37L1 CANX GALNT18 KRT23 HAVCR2 DDAH2 VCL PEBP1 PROC QDPR HSP90AA1 TOP1 VIM H3-3B NCMAP C4BPB TPI1 GALNT7 RELT ACAN ABI3BP HMOX1 SERPING1 GSDMA FSTL3 LRP1B WDHD1 PCSK9 C1QTNF3 KIAA0319L TRIM47 CNTFR COL18A1 PGK1 LRPPRC KRT31 KPRP ATP1B2 TMEFF2 SELPLG SAA1 C8B WSCD1 EPHA7 CLIC1 CPA4 LRP11 A2M DCC NRXN3 YWHAB HPRT1 ADGRB2 PRNP CHST8 DEFA3 A1BG APLP2 THY1 FAH ATP5F1B MSTN DBH BGN HRNR PIP NME3 LRP8 PSMA3 COL1A2 EPDR1 GOLM1 ARSA SPOCK3 STC2 TREM2 H4C16 APOF FGFR2 PLEKHB1 LAIR1 MATN2 RNASE4 SEZ6L PREPL RNASE1 MYH9 PLXDC1 PTGDS PCMT1 BMP1 NELL2 AK1 NUP210L CD163 SIGLEC14 ALOXE3 CDH15 CPD ARHGEF40 NUCB1 TPT1 OXT EXT2 MANSC1 HDGFL3 NAGA KRT83 CPN1 PSMB1 FTH1 LTBP4 VWC2 RERE CRELD1 KCTD12 SAA4 PRB4 SGCE CPAMD8 CCN3 ATP5F1A HAL CD320 KITLG PCSK1 KRT79 MFAP4 LMNA CCN2 PDIA6 CD99L2 PLG CHRDL1 THSD4 PLXNB1 SH3BGRL3 EDNRB EMILIN1 TK2 HS6ST1 CARD9 PLTP BAMBI CXCL16 FZD9 RAN FASN FUCA2 IDS GLB1 TPP1 SH3BGRL SUPT5H SRCAP ANXA1 SCN4B C1QC CD200 HP GALNT6 HSPA8 BASP1 CBR1 SEMA6B CPXM1 ROR1 S100A6 EXTL2 APOB ADAM22 FZD7 B3GALNT1 CDH7 B3GNT8 C4A SEMA3E COL15A1 FGB ADIPOQ FAM3C PIWIL3 PNPLA8 SUSD5 IGLON5 SRGN CLEC11A SEMA3B DNAJC3 VAT1 EFNB3 HBB AGT SERPINB13 PSMA5 PON1 THBS2 PPBP RTN4RL1 HK1 ADAMTS8 CNTN3 SHISA6 METRNL CD74 PCSK1N DIPK1C NELL1 ESM1 WFDC2 EFNA3 RGN AMY1C FBLN1 FBLN2 TNR JAG1 MMRN2 CNTNAP2 LRG1 LAMA4 CAPG COL21A1 ITIH3 TGFBI MGAT1 KLK6 PDGFA PNPT1 RTN4RL2 HEXB NICOL1 KRT72 HRG APLP1 SCRN1 LAMP1 SCN3B UBE2V2 CANT1 HSPA2 CADM1 AMBP TMEM108 ADA2 SERPINB3 PIK3IP1 AGA ADAM9 SIGLEC9 FKRP STAB1 NSG1 LBP FCGR2A S100A11 ITPR3 PODXL2 SOD2 PCDHGC5 INAFM2 GSS TGOLN2 SPEG DPP6 UBA1 CORO1B GP1BA AJAP1 RTN4R PRKDC CBLN2 GNPTG HABP2 LCAT CA4 MIA LCN2 ART3 CHID1 F5 LGALS1 SCG5 MASP1 LTA4H ARMH4 ASB13 IGLL1 CDH5 ANGPTL1 UBQLN2 TGFB2 AHSG BOC NCAN RAB5A LRFN2 OLFM2 LRRC4B ANGPTL2 CDH2 CDH13 SEZ6L2 OTUD6B FGFR1 CSF1 CCL14 PRRT2 MAN2A2 GPR37 CD5L AP2B1 TMEM132E MRC2 B4GALNT1 CP NRP2 RARRES2 SERPINC1 IL6ST PRRT1 SCUBE1 NUTF2 DCHS1 OLFML2A NKX2-5 DNAH11 TGFBR2 TFRC PLXNB2 MMP14 COL6A2 ADAM10 ALDOC ATRN EPHA10 BLMH POFUT4 TALDO1 C1orf56 TMEM212 ACE NDRG2 GLOD4 PTPRF SPIDR SHISA5 UNC5C ECHS1 TF CLIC4 KIT SLITRK5 F7 BSG PAFAH1B2 GBA1 DDB1 HLA-DRA C5 QPCT LTBP2 HSPG2 PI16 COL4A2 PRDX1 ACVR1B B3GNT9 CHST15 ITM2B CPXM2 SPARCL1 FSTL4 DPP7 MUC19 SERPINA5 ADAM28 GGCT MARCO WLS MERTK PRKCSH SERPINA4 EPPK1 FAM20B CGREF1 CPM ATP6AP1 CUTA ANGPTL7 PPIB PEPD DPYSL2 FCGR3A CNTN5 PAM ADM NLGN1 OPCML FABP5 HBD NID2 MT3 SLIT1 CSTA LORICRIN CAMK2A APOC1 KIFC1 LCN1 ENPP6 HEXA TXNDC17 ELN APOC2 PARK7 THBS1 ICAM2 IL18BP GLUL PTPRT EMILIN3 ST6GAL2 FBN1 ADAMTSL2 FRMPD1 CACYBP CCDC13 NID1 DAG1 RNF123 CA10 CRISPLD1 CNR1 SERPIND1 IGFBP5 NDUFA8 MLEC CFB SEMA3F CNTN2 CD55 VWA1 ACTB ENPP5 HSPB1 TTR IFNGR1 OLFML3 MSLN MAP2K7 NTNG1 BLVRB CTSF PGRMC1 TRMT2A NNT LTBP3 AGRN IGFBP3 SFN FGA FGFR3 NEO1 PAPOLB FANCM GGH RIDA PEBP4 AXL MS4A14 FABP3 VLDLR STMN1 PLBD2 GRIA4 DDR1 GOT2 SHISA7 CD177 GXYLT1 PPT1 GAS6 FHL1 ITGB6 POSTN GPR158 ROBO1 CLPP ABCA2 SLC39A10 IQSEC2 MFAP5 GINM1 ZP2 NPC2 CADM4 CKMT1B GSTP1 FAM20C PSAP PTPRK PRDX3 CLMP CST3 BTD GOT1 SORCS1 CDH6 TUFM DSG2 FABP7 LGALS3 VAPA VSIG8 PAPLN MMP2 DLST LDHB BCAM CTSH SERPINB1 KRT16 KRT2 DCN TFF3 CRISP3 GMFB RNF212 PLXDC2 ANPEP SHROOM3 CAMK2D FUCA1 ST6GALNAC1 AEBP1 EXT1

Column: mmc4.xlsx-Proteins_AD_tau_vs_CT-Gene_names; mmc4.xlsx-Proteins_AD_tau-_vs_CT-Genes; mmc4.xlsx-Proteins_AD_tau_-_AD_tau--Gene_names
Genes (1376): CORO1A ADAMDEC1 S100A1 IGFBP2 GSTP1 CEND1 MEGF10 RARRES2 LAMA4 L1CAM JUP SH3BGRL GLDN KIAA1549L PPIC YWHAE SLITRK1 PTN BCAN PPT1 HSPG2 GPR37L1 GPM6A LYVE1 SHBG COL16A1 HP PSMB6 CKB ICOSLG VCAN MDGA1 PLTP ACHE EZR FGFR2 LRFN2 VNN1 ERP44 SHISA5 VWA7 FKRP MAN2B2 VCL C1QB POSTN KRT77 CNTN3 LRIG1 KLK10 TIMP1 SERPINB12 IGLL5 EFNA3 SGSH APOA2 SEMA3E CXCL16 TRH SERPINE2 SLC6A11 PLOD3 ATP1B1 CD58 TNFRSF21 SLITRK4 GALNT7 GPR37 PLOD1 SERPINF1 ECRG4 DLK2 ATRN GALNT6 GSTO1 GSN CCN2 HRNR PRKCSH BMP1 THBS4 APOC3 SEMA4D HLA-DRB1 HAVCR2 LRP8 EXT1 RECK CPVL WBP2 CNTN1 RTN4RL1 TCN2 LAMP1 HSP90B1 CDH4 CD74 CHGA NEGR1 CXADR CAMK2B ASPH EPB41L3 SIGLEC14 ADGRL1 ADGRG1 C16orf89 ROBO4 LIPA PAPLN MYOC IGSF1 PGM1 FLRT1 SUSD2 LUZP2 EPHB6 GPX3 CHST6 VGF FBLN7 KIAA0319 DKK3 TIMP4 CHGB GGCT ITGBL1 OLFM1 DBI CTSL C8A GSDMA LTF DNAJC3 TMEM132A CP SORCS3 B3GALNT1 C1QTNF1 ICAM2 IGF2 RGMB FUCA2 OGN DNASE2 MIA3 LGALS1 SERPINA1 TMED7 TGFBI C4B_2 ABHD14B IGFBP5 STX12 PIANP OSCAR DSP FCGBP PCDHGC3 KCTD12 SERPINB7 MARCKSL1 GNPTG LAIR1 TMSB10 KRT1 CEMIP NXPH1 PODXL2 SELPLG HABP2 FBN1 NSG1 MFAP4 PLAUR CCN3 IDH1 NSF F7 PRRT3 PFN1 EXOC5 TGM3 MMP16 QSOX2 HPX FHL1 ANXA2 ANXA4 BCHE LTBP3 DSC3 DPT CDH22 LMAN1 TMEFF2 F13A1 IFNAR2 SEMA6C RNASE1 ZNF84 CLIC1 MAN2B1 METRN NTRK2 FKBP2 GOLIM4 CADM4 QPCT ORM2 MEGF6 TGFB2 POMGNT1 SIRPA KLK7 CHI3L2 SPARC PLEKHB1 MAN1A1 PTPRF MMP17 UBE2N RCN2 CLSTN2 ST6GAL2 SPOCK1 CACNA2D1 OXT FRMPD1 TWSG1 SLIT3 CANT1 B3GNT8 A2M SMPD1 TMEM132D CBLN1 PALM C1orf56 HSPB1 CACNA2D3 PGAM1 WARS1 S100A7 APMAP TNC TIMP2 DSC1 PCDH9 CTSA PPBP RBP4 THSD4 GPR158 DCBLD2 ITIH4 B3GAT3 OLFML2A CD55 ENTPD6 FBLN2 CBLN3 SEMA3G CALR HLA-C CRP ISLR COL4A1 IDS NPPC LRP1B SLITRK5 CD59 FAH GAP43 SERPINA5 PLXNB1 AKR1A1 AGA GP1BA VSIG4 CDH10 NCAN CHST10 CCN5 ST6GALNAC1 KPLCE APOB TAFA2 GLG1 CNTN5 ADPGK MAN1C1 ITM2C ITIH5 MSN PCDH1 FZD7 IGSF21 NECTIN1 GAS6 LAMA2 ADAM15 LFNG KRT80 IGFALS NBL1 NOTCH2 TF LAMP2 FMOD PCSK1 KRT85 CASP14 EPHA5 EFNB1 IL6ST SERPINC1 PLS3 LGALS3 LGALS7B HBA2 S100A8 PTPRZ1 PCMT1 FLG KRT15 MANEAL SERPINB3 ADAM22 DMBT1 PBXIP1 VWF FGB NELL2 SLPI SEMA4C MAN1B1 BMP6 YWHAQ WFDC1 CST6 TMEM25 MGAT5 MANBA MST1 GMFB NPTX1 GOT1 HSPA5 SPP1 NPDC1 NHLRC3 CRTAC1 LILRB4 PDGFRB S100A6 YWHAH SEMA3C PPP5C ABCA2 JAM3 ACE PRDX1 CELSR2 SOD2 CDH13 SEMA3F RTN4R LYNX1 SLITRK3 CSF1R SFTPD SIGLEC9 HGFAC CD248 ITGB1 IGFBP6 SNCG PRRT1 TMEM132C SCRG1 PLXND1 RIDA FAM3A B2M SGCE SERPINB1 GALNT16 LCAT PON3 DCD GNS LRTM2 MIF LOC102724971 PVALB CDH5 AHNAK SPARCL1 ITGB4 PRB2 CFHR1 ANGPTL7 SMOC1 CRELD1 VWA1 FETUB PAM LRP4 AP2B1 ADRM1 AMY1C OLFML1 CPXM1 IGFBP3 FSTL5 SELENOF GALNT10 MGAT1 BASP1 ADGRB1 EDA2R PRDX6 PPIB RNF123 CFL1 FAM174A CLEC11A CFP PNPLA8 OLFM2 KIT SSC5D DAG1 NTM CTBS COL1A2 SOD3 NXPH4 ITIH3 LAYN ENPP5 EMILIN1 PCDH10 SCG3 CDH7 DKK2 SHISA4 CAMK2A PCSK1N PEBP4 TRHDE CA10 CBLN4 HAPLN4 COL1A1 ANXA5 CNTN4 KLKB1 EPHA10 LOX GPI CAMK2D GALNT1 CSPG5 KLK11 CTSD TINAGL1 IGFBPL1 MFRP SELENOM CD200 S100B INAFM1 ATP1B2 BID SERPINA10 CTSH EPHA7 BTD NPEPPS NPTN CST1 CDH8 F11 SPRR2E SULF2 ARG1 NAGLU KRT9 ST8SIA5 CFHR2 UNC5B BLVRB FCN3 SLC5A5 ALDOA CALY PCOLCE ADGRL2 SDHA CCDC126 GPC1 TNFRSF1A MMRN2 WSCD1 ARSA PCSK2 NME1 RNASET2 PCDHGC5 NPC2 UCHL1 CHID1 MSLN MUC5AC SST TTR NRXN3 PGLYRP2 RNH1 HBD MAG MINPP1 ESAM CD300A ATP6AP2 CPXM2 PILRA DDAH1 ABHD14A MYRF CGREF1 SUMF2 EPHB3 HRG CARTPT LDHA NPTX2 NECTIN3 TMEM59L SLC39A10 CDH6 CHST12 VSTM2B SH3BGRL3 XXYLT1 RELN LBP GALNT13 EFNA5 SPRING1 PSMA1 FKBP1A FLG2 GPLD1 CHL1 COMP ENPP4 C2 PIK3IP1 TPBG SERPINI1 PENK PRG4 C1R SLC12A2 TAFA1 OAF LRRTM2 TALDO1 SCN2B HYOU1 CRIP2 SERPIND1 SECTM1 LAMP5 GAS1 ATF6B CRISPLD1 PROZ MAN1A2 CCL14 A1BG MERTK NGFR UNC5D PON1 ENDOD1 GASK1B CACHD1 MATN2 GGT5 PLA2G15 PDGFB ULBP2 KLK6 TMPRSS5 CHST8 HMCN1 CTSF CX3CL1 BACE1 LYZ GALNT15 PITHD1 HCRT BCAM ARSB PAPPA2 ICAM1 ART3 VAPA SEMA7A C1RL STX1B LRIG2 LMLN SIL1 SELENOP PNP MAMDC2 DNER LRP1 TM9SF3 CLSTN3 CCK MT3 LAMC1 PTPRD FGL2 DIPK2B F5 LILRA2 CD84 SCRN1 FBN2 ECM2 SBSN NEO1 ATP1A1 CD9 SORCS1 KRT17 KPRP ADAMTS8 DDAH2 ST3GAL6 CPM MDH2 NCCRP1 PHPT1 BMP7 ABI3BP CILP HFE SERPING1 A4GALT ADGRB3 FGG PGLS FREM2 PCSK9 SFRP1 TYRO3 RBP3 LTBP1 CSTB RCN1 FABP7 SRPX LAMA5 CHST3 LAMC3 CDH18 PTPRJ F2 SPOCK3 NID1 CRLF1 IGLON5 NENF SCG5 HLA-A SPINT2 GPC4 ENPP6 YIPF3 PI16 MDK LY6H NAXE TXNDC17 CFB IGFBP4 C7 F13B IFI30 ANTXR1 KRT2 TMED4 SEZ6L GOLM1 FLNA FOLR2 C8G LDLR SORT1 COL14A1 HSP90AA1 PZP PLXDC1 DPP6 PSAP PODN CYCS COLEC12 IDUA ADAMTS1 VTN SEMA3B CD44 CYTL1 KRT14 LDLRAD3 KRT6B SDF4 C1S SLIT1 LAMB1 MARCKS FAM171A1 CLN5 FAM234B SHISA7 COL4A2 PROCR PRNP C1QA RAD23B ROBO2 PTPRT WFIKKN2 SAA4 FGA SEMA6D AGRN F12 ALB AGT APLP2 GRN MGAT3 CDH15 ELFN1 XYLT1 PDIA4 ADM THBS1 PPIA TBCA PCDH8 S1PR1 MMP2 NUTF2 ADA2 B4GALT1 WDHD1 B3GNT2 SYN1 TNFRSF1B DCC TNFRSF14 FCGR2A CRHBP ACAN RFNG TOLLIP ICAM5 TGFBR3 FLNC HPRT1 KRT71 PTK7 PRRT2 ADAMTS2 CDH1 ALDOC ME1 PCDHAC2 CAPNS1 TPP1 YWHAZ C6 EPHA6 DSG2 JAM2 IGF2R PTPRN2 NTNG1 AXL SCN3B NLGN4X CALML5 FBLN5 CHI3L1 SELL CSPG4 CSF2RA MAPT TGOLN2 CDH2 HLA-B ASAH1 CTSC VMO1 CAMK2G SLC39A12 PGK1 CUTA SPINT1 COL6A1 IGSF8 PLG LAMB2 PMCH ATP6AP1 AHSG PEBP1 SLC3A2 CD5L RAB4B LRRC4 RTBDN CNTNAP4 PDIA6 MEGF8 PEPD PDGFA GASK1A NRCAM CALCA PIP GRIA2 FAT2 PNOC PCP4 FTH1 WFDC2 TAGLN DDR1 SPON1 CTSS PLXNA1 NLGN3 CHRD MFAP5 CFI CD81 CRIP1 GINM1 CBR1 ORM1 MUSTN1 CPLX2 LSAMP APOL1 DSC2 SERPINF2 FGFR3 NPTXR ADAMTSL2 MRC2 CDH20 VCAM1 CXCL12 GOT2 MIA HYAL1 C9 CBLN2 C3 MXRA8 GALNS S100A11 VAMP2 MT1F CDSN AOC3 DGCR2 BGN IMPA1 SMPDL3B FSTL3 ACVR1B LPA TFRC B3GNT9 AFM TAGLN3 TNXB GM2A FSTL1 MMP14 HLA-DRA HPR TUBB4B HEXA SPINK6 CNDP1 GAPDH ADAMTSL4 WLS LDHAL6B APP BST1 OSMR TGFBR2 OMD CD99 SFRP4 C11orf87 PARK7 RTN4RL2 PRDX2 NRN1 C1QL3 KRT16 SEZ6L2 CFD APOE ACYP2 LDHB PROC CPE HSPA8 SMPDL3A TXN APOA4 COL3A1 NDRG2 PROS1 LUM PLBD2 EFNA1 PSAT1 EFNB2 COL28A1 MANSC1 RNASE4 ADGRB2 TNFSF12 PIGR C1QTNF5 PRCP ARMH4 GFRA3 AJAP1 PTPRM SHISA6 NCAM1 NRXN2 SERPINA3 NCSTN PKP1 CNTNAP2 GAA CTSZ ERBB4 CD93 COL2A1 DIPK1C CPQ S100A9 AZGP1 JCHAIN CHRDL1 EDN3 SEMA4B ESD CANX NDST1 ITIH1 CADM1 EMILIN3 MFGE8 CFH MAN2A1 C1QTNF3 CTSO PVR LCN1 FAM3C ENO2 HS6ST3 SLC8A2 PRELP FABP3 LRRC4B RNASE2 SLC38A10 ISLR2 SCUBE2 ADAM9 APOC2 KRT5 TXNDC5 C1QL1 CLU SNED1 TIE1 YWHAG ALCAM DCN ADAM11 LRRN1 OLFML3 GGT7 STX7 JAG1 METRNL SCG2 CPPED1 B4GAT1 CLSTN1 ANPEP TUBA1B CDH11 HSPA13 CAT QSOX1 CLMP FN1 VLDLR C5 TAFA5 GFRA1 ACTN4 CNTFR CPB1 EPHB2 THBS2 LCP1 NOTCH1 FOLR1 COL21A1 VIM DPP3 INAFM2 CADM2 NRGN STC1 QDPR DPP10 DBH APOM CDH9 LINGO1 MDGA2 APOC1 EPDR1 KRT13 ADIPOQ GANAB CD177 TPM4 GALC NLGN1 DLL1 CTSB NELL1 KIAA0319L COTL1 DCHS1 FGFR1 NLGN2 MOXD1 DLD KRT10 CFHR4 CFHR5 GALNT18 PTGDS HEXB FAM20C CSF1 NRXN1 BSG F10 IGLL1 MGP EFEMP1 PTPRR GAL3ST4 SCN4B AEBP1 CD109 TPI1 TNFRSF12A FZD3 LMAN2 ITGAM STC2 HK1 COL6A3 LRP11 TREM2 LTBP2 TGM1 CSTA GFRA2 GLRX BPNT2 TMEM59 DYNC1LI2 ACTG1 SPRN ADAM17 ALDH1A1 LINGO3 EFNB3 MSTN PDIA3 ANG NICOL1 GOLM2 RELT PEA15 IL1RAP PTPRG SYT1 CREG1 HAGH FUCA1 ACP2 VSTM2A APOD GDF11 GC GSR SAA1 CA4 MARCO SERPINB6 B4GALNT4 COL12A1 TMSB4X CLUL1 SDCBP LSR AMBP ADAM10 NRP2 EGFR COL18A1 SEMA6B SORL1 HAPLN2 SPON2 SEMA6A CPN1 KNG1 PRDX3 DLST NRP1 GLOD4 EFCAB14 CA11 CEL ERLEC1 LYPD6B FSTL4 EXTL2 CD320 SERPINA4 ACTR3B GDA SBSPON CADM3 DPP7 GRB2 C1QC SOD1 COL6A2 SPOCK2 C1QTNF4 PTPRK HTRA1 GABARAPL2 SEZ6 HEG1 PLD3 ITIH2 FAM20B EPHA4 PRAP1 CRYM MDH1 TMEM108 OPCML MOG GDI1 CNTNAP5 C4A ENPP2 GSS MCAM B4GALNT1 OMG RNASE6 CHIT1 SELENBP1 CAPG NECTIN2 MYDGF CD14 ZP2 TXNRD1 F9 FGFBP2 LCN2 MELTF PCYOX1 NTRK3 PGRMC1 EXT2 CNTN6 PTPRS PLXDC2 SEC23IP NID2 SERPINA7 ROR1 ADAM23 UBE2V2 SCUBE1 CD99L2 NPY NFASC APOH PLXNA2 MFAP2 FSCN1 APLP1 PKM ACTB DPEP2 HSPE1 PCDH17 PDGFD APOF PLXNB3 WDR1 HBB VWC2 POFUT4 CPB2 SERPINA6 PLXNB2 LTBP4 PRH2 CPN2 LNPEP CHST15 IGF1 SQSTM1 PLD4 GBA1 ADAMTS4 GGH PCDH7 CACNA2D2 COLEC11 ECM1 CLIC4 MASP1 CLEC3B ENO1 GLA PRL IGFBP7 GDI2 RGN VASN SKP1 FRRS1L PREP THY1 LRG1 MRC1 ERAP1 KRT6A CRELD2 BLMH CRISP3 CRB2 CHAD ROBO1 ADGRL3 H4C16 MASP2 HS6ST1 NUCB1 GPR180 CNTN2 PSMA4 NEU1 TMEM132E LGMN AKR1B1 ST8SIA3 PAMR1 UQCC4 FBLN1 MEGF9 NUCB2 NDRG4 P4HB KRT78 KDR GALNT2 CD163 SIAE ANGPTL2 SUSD5 UNC5C TNR APCS BAMBI TMEM132B GLO1 APOA1 TNFRSF19 DDB1 COCH NAGA C4BPA GRIA4 CALB1 CST3 CPAMD8 MGAT2 GPNMB MLEC RGMA UBQLN2 AVP NCAM2 CPD HEPACAM EFEMP2 FTL TKT STAB1 RNF13 FCGR3A NOTCH3 PSMA6 PTPRN LGALS3BP ITM2B FRZB DSG1 TRMT2A IL18BP COL15A1 YWHAB PFN2 MAN2A2 C8B DTD1 BOC SORCS2 PDXP FABP5
